Paper: PMC12714709
Source: Rummagene, which extracts columns of genes from supplementary tables. Genes are given as human symbols even where the study used another organism, and not in the table's order.

Column: 41467_2025_66073_MOESM4_ESM.xlsx-Fig_2a_Prime-Gene_symbol; 41467_2025_66073_MOESM4_ESM.xlsx-Fig_2c_Boost-Gene_symbol; 41467_2025_66073_MOESM4_ESM.xlsx-Supp_Fig_2a_Prime-Gene_symbol; 41467_2025_66073_MOESM4_ESM.xlsx-Supp_Fig_2b_Boost-Gene_symbol; 41467_2025_66073_MOESM4_ESM.xlsx-Fig_6a_Sham-Gene_symbol; and 3 more
Genes (747): ABCB1 ABL1 ADA AGER AHR AICDA AIRE AKT3 ALOX12 ALOX15 ALOX5 ANP32B APOE APP AREG ARG1 ARG2 ARHGDIB ATF2 ATG10 ATG12 ATG16L1 ATG5 ATG7 ATM B2M B3GAT1 BAD BATF BATF3 BAX BCAP31 BCL10 BCL2 BCL2L1 BCL2L11 BCL3 BCL6 BID BIRC2 BLK BLNK BORCS8 BST2 BTK BTLA C1QA C1QB C1QBP C1R C1S C2 C3 C3AR1 C4A C4B C4BPA C5 C6 C7 C8A C8B C8G C9 CAMP CARD9 CASP1 CASP10 CASP2 CASP3 CASP8 CCL1 CCL11 CCL13 CCL15 CCL16 CCL17 CCL18 CCL19 CCL2 CCL20 CCL21 CCL22 CCL23 CCL24 CCL26 CCL3 CCL4 CCL5 CCL7 CCL8 CCND3 CCR1 CCR10 CCR2 CCR3 CCR4 CCR5 CCR6 CCR7 CCR8 CCRL2 CD14 CD160 CD163 CD164 CD19 CD1A CD1B CD1C CD1D CD1E CD2 CD207 CD209 CD22 CD24 CD244 CD247 CD27 CD274 CD276 CD28 CD34 CD36 CD38 CD3D CD3E CD3G CD4 CD40 CD40LG CD44 CD46 CD47 CD48 CD5 CD53 CD55 CD58 CD59 CD6 CD68 CD69 CD7 CD70 CD74 CD79A CD79B CD80 CD81 CD82 CD83 CD86 CD8A CD8B CD9 CD96 CD99 CDC42 CDH5 CDKN1A CEACAM1 CEACAM3 CEACAM6 CEACAM8 CEBPB CFB CFD CFH CFI CFL1 CFP CHIT1 CHUK CIITA CISH CLEC4A CLEC4E CLEC5A CLEC6A CLEC7A CLU CMA1 CMKLR1 CR1 CR2 CRADD CREB1 CRP CSF1 CSF1R CSF2 CSF2RB CSF3 CSF3R CTLA4 CTNNB1 CTSC CTSG CTSS CUL9 CX3CL1 CX3CR1 CXCL1 CXCL10 CXCL11 CXCL12 CXCL13 CXCL2 CXCL3 CXCL5 CXCL6 CXCL8 CXCL9 CXCR1 CXCR2 CXCR3 CXCR4 CXCR6 CYBB CYSLTR1 CYSLTR2 DAXX DDIT3 DEFA1 DEFB1 DEFB103A DEFB4A DOCK9 DPP4 DUSP4 EBI3 EDNRB EGR1 EGR2 EIF2A EIF2AK2 ELK1 ELP1 ENTPD1 EOMES ETS1 EWSR1 F13A1 FADD FAS FASLG FCAR FCER1A FCER1G FCGR1A FCGR2A FCGR2B FCGRT FEZ1 FKBP5 FLT1 FLT3LG FN1 FOS FOXJ1 FOXP3 FPR2 FUT5 FXYD2 FYN GATA3 GBP1 GFI1 GNAQ GNAS GNB1 GNGT1 GNLY GP1BB GPI GPR183 GRB2 GTF3C1 GZMA GZMB GZMH GZMK GZMM HAMP HAVCR2 HDAC4 HFE HIF1A HLA-A HLA-B HLA-C HLA-DMA HLA-DMB HLA-DOB HLA-DPA1 HLA-DPB1 HLA-DQA1 HLA-DQB1 HLA-DRA HLA-DRB1 HMGB1 HMGB2 HMGN1 HRAS HSD11B1 HSH2D HSPB1 HSPB2 ICAM1 ICAM2 ICAM3 ICAM4 ICAM5 ICOS ICOSLG IDO1 IDO2 IFI16 IFI35 IFI44 IFIH1 IFIT1 IFIT2 IFIT3 IFITM1 IFNA2 IFNA4 IFNAR1 IFNAR2 IFNB1 IFNG IFNGR1 IFNGR2 IFNL1 IFNL2 IFNL3 IGF2R IKBKB IKBKE IKBKG IKZF1 IKZF2 IKZF3 IL10 IL10RA IL10RB IL11 IL11RA IL12A IL12B IL12RB1 IL12RB2 IL13 IL13RA1 IL15 IL16 IL17A IL17B IL17F IL17RA IL18 IL18R1 IL18RAP IL19 IL1A IL1B IL1R1 IL1R2 IL1RAP IL1RN IL2 IL20 IL21 IL21R IL22 IL22RA2 IL23A IL23R IL26 IL27 IL2RA IL2RB IL2RG IL3 IL33 IL33R IL36R IL4 IL4R IL5 IL5RA IL6 IL6R IL6ST IL7 IL7R IL9 ILF3 IRAK1 IRAK2 IRAK3 IRAK4 IRF1 IRF3 IRF4 IRF5 IRF7 IRF8 IRGC IRGM ISG20 ITGA2B ITGA4 ITGA5 ITGA6 ITGAE ITGAL ITGAM ITGAX ITGB1 ITGB2 ITLN1 ITLN2 JAK1 JAK2 JAK3 JUN KCNJ2 KEAP1 KIR2DL4 KIR3DL1 KIR3DL2 KIR3DL3 KIR3DS1 KIT KLRB1 KLRC1 KLRC2 KLRC3 KLRD1 KLRF1 KLRF2 KLRG1 KLRG2 KLRK1 KNG1 LAG3 LAIR1 LAIR2 LAMP3 LCK LCP2 LEF1 LGALS3 LIF LILRA1 LILRA2 LILRA3 LILRA4 LILRA5 LILRA6 LILRB1 LILRB2 LILRB3 LILRB4 LILRB5 LIMK1 LITAF LTA LTB LTB4R LTB4R2 LTBR LTF LTK LY96 MAF MAFF MAFG MAFK MALT1 MAP2K1 MAP2K4 MAP2K6 MAP3K1 MAP3K5 MAP3K7 MAP3K9 MAP4K1 MAP4K2 MAP4K4 MAPK1 MAPK11 MAPK14 MAPK3 MAPK8 MAPKAPK2 MAPKAPK5 MARCO MASP1 MASP2 MAVS MAX MBL2 MBP MCL1 MEF2A MEF2C MEF2D MIF MKNK1 MME MMP3 MMP9 MPPED1 MR1 MRC1 MS4A1 MS4A2 MSR1 MUC1 MX1 MX2 MYC MYD88 MYL2 NCAM1 NCF4 NCR1 NEFL NFATC1 NFATC2 NFATC3 NFATC4 NFE2L2 NFIL3 NFKB1 NFKB2 NFKBIA NFKBIZ NLRP3 NOD1 NOD2 NOS2 NOTCH1 NOTCH2 NOX1 NR3C1 NT5E NUP107 OAS1 OAS2 OAS3 OASL OXER1 PAX5 PDCD1 PDCD1LG2 PDCD2 PDGFA PDGFB PDGFRB PECAM1 PIGR PIK3C2G PLA2G2A PLA2G2E PLA2G4A PLA2G6 PLAAT4 PLAU PLAUR PLCB1 PMCH PML POLR1G POU2F2 PPARG PPP1R12B PRDM1 PRF1 PRG2 PRKCA PRKCB PRKCD PSMB10 PSMB5 PSMB7 PSMB8 PSMB9 PSMC2 PSMD7 PTAFR PTGDR2 PTGER1 PTGER2 PTGER3 PTGER4 PTGFR PTGIR PTGS1 PTGS2 PTK2 PTPN2 PTPN22 PTPN6 PTPRC PYCARD RAC1 RAF1 RAG1 RAG2 RAPGEF2 RELA RELB REPS1 RHOA RIGI RIPK1 RIPK2 RNASEL ROCK2 RORC RPS6KA5 RRAD RTRAF RUNX1 S100A8 S100A9 S1PR1 SELE SELL SELPLG SERPING1 SH2D1A SHC1 SIGIRR SIGLEC1 SIRPA SKI SLAMF1 SLAMF6 SLAMF7 SLC2A1 SMAD2 SMAD3 SMAD5 SMAD7 SMPD3 SOCS1 SOCS3 SPP1 SRC STAT1 STAT2 STAT3 STAT4 STAT5A STAT5B STAT6 STING1 SYK SYT17 TAGAP TAL1 TAP1 TAP2 TAPBP TARP TBK1 TBX21 TBXA2R TCF4 TCF7 TFRC TGFB1 TGFB2 TGFB3 TGFBI TGFBR1 TGFBR2 THBS1 THY1 TICAM1 TIGIT TIRAP TLR1 TLR2 TLR3 TLR4 TLR5 TLR6 TLR7 TLR8 TLR9 TNF TNFAIP3 TNFAIP6 TNFRSF11A TNFRSF13B TNFRSF13C TNFRSF14 TNFRSF17 TNFRSF18 TNFRSF1B TNFRSF4 TNFRSF8 TNFRSF9 TNFSF10 TNFSF11 TNFSF12 TNFSF13 TNFSF13B TNFSF14 TNFSF15 TNFSF18 TNFSF4 TNFSF8 TOLLIP TP53 TPSAB1 TRADD TRAF1 TRAF2 TRAF3 TRAF4 TRAF5 TRAF6 TREM2 TSLP TWIST2 TYK2 TYROBP UBE2L3 USP9Y VCAM1 VSIR VTN XBP1 XCL1 XCR1 ZAP70 ZBTB16 ZEB1 ZNF205

Column: 41467_2025_66073_MOESM4_ESM.xlsx-Fig_2b-d-e_Genes_for_pathway-elements
Genes (281): AGER AKT3 APP ATF2 ATG10 ATG12 ATG5 B2M BCL10 BCL2L1 BCL2L11 BID BIRC2 BST2 BTK BTLA C2 CAMP CASP1 CASP10 CASP8 CCL1 CCL4 CCL5 CCND3 CCR2 CCR5 CCR6 CD14 CD163 CD2 CD244 CD28 CD36 CD38 CD40 CD44 CD46 CD47 CD48 CD55 CD58 CD59 CD68 CD74 CD9 CD96 CD99 CDC42 CEBPB CFL1 CFP CHUK CIITA CLEC4E CLEC7A CLU CMA1 CREB1 CSF1R CTLA4 CTSC CTSS CUL9 CXCL10 CXCL8 CXCR1 CXCR2 CXCR4 CYBB DUSP4 EGR1 EIF2A EIF2AK2 ELK1 ELP1 EWSR1 FADD FCER1A FCGR1A FN1 FOS FYN GATA3 GBP1 GNAQ GNAS GP1BB HIF1A HLA-A HLA-B HLA-C HLA-DPA1 HLA-DPB1 HLA-DQA1 HLA-DQB1 HLA-DRA HLA-DRB1 HMGB1 HMGN1 ICAM1 ICAM2 ICAM4 ICOS ICOSLG IFI16 IFI35 IFI44 IFIH1 IFIT1 IFIT2 IFIT3 IFITM1 IFNA1 IFNA2 IFNA4 IFNAR1 IFNAR2 IFNB1 IFNG IFNGR1 IFNGR2 IFNL1 IKBKB IKBKE IKBKG IKZF2 IKZF3 IL10RB IL16 IL18R1 IL1A IL1R1 IL1R2 IL21R IL2RA IL2RB IL7 IRAK1 IRAK2 IRAK3 IRAK4 IRF1 IRF3 IRF4 IRF5 IRF7 IRF8 ISG20 ITGAM ITGB1 ITGB2 ITLN1 JAK1 JAK2 JUN KCNJ2 KLRB1 KLRD1 KLRF1 KLRK1 LAIR1 LCP2 LILRB3 LITAF LTB LY96 MAF MAFG MAP2K1 MAP2K4 MAP2K6 MAP3K1 MAP3K5 MAP3K7 MAPK1 MAPK11 MAPK14 MAPK3 MAPK8 MAPKAPK2 MAPKAPK5 MAVS MAX MBP MEF2A MEF2C MME MX1 MX2 MYD88 NCAM1 NFATC1 NFATC3 NFKB1 NFKB2 NFKBIA NOD1 NOD2 NR3C1 NUP107 OAS1 OAS2 OAS3 OASL PDCD2 PML PPP1R12B PRDM1 PRKCA PRKCD PSMB7 PSMB8 PTAFR PTGS1 PTGS2 PTK2 PTPN2 PTPN22 PTPN6 PTPRC PYCARD RELA REPS1 RIGI RIPK1 RIPK2 RNASEL RPS6KA5 RUNX1 S100A8 S100A9 S1PR1 SERPING1 SIGIRR SIGLEC1 SLAMF1 SLC2A1 SMAD2 SMAD7 SOCS1 SOCS3 STAT1 STAT2 STAT6 STING1 TAL1 TAPBP TBK1 TFRC TGFBR1 TGFBR2 TICAM1 TIGIT TIRAP TLR1 TLR2 TLR3 TLR4 TLR5 TLR6 TLR7 TLR8 TLR9 TNFAIP3 TNFRSF14 TNFSF13B TNFSF14 TNFSF15 TNFSF4 TNFSF8 TRAF1 TRAF2 TRAF3 TRAF6 TYK2 TYROBP VCAM1 VSIR XCR1 ZEB1

Column: 41467_2025_66073_MOESM4_ESM.xlsx-Fig_2b-d-e_Genes_P-Value-Genes_for_pathways_1_P-Value_Sham_YF-ZIK; 41467_2025_66073_MOESM4_ESM.xlsx-Fig_2b-d-e_Genes_R-Value-Genes_for_pathways_-_R-Value_Sham_YF-ZIK
Genes (766): ABCB1 ABCF1 ABL1 ADA AGER AHR AICDA AIRE AKT3 ALAS1 ALOX12 ALOX15 ALOX5 ANP32B APOE APP AREG ARG1 ARG2 ARHGDIB ATF2 ATG10 ATG12 ATG16L1 ATG5 ATG7 ATM B2M B3GAT1 BAD BATF BATF3 BAX BCAP31 BCL10 BCL2 BCL2L1 BCL2L11 BCL3 BCL6 BID BIRC2 BLK BLNK BORCS8 BST2 BTK BTLA C1QA C1QB C1QBP C1R C1S C2 C3 C3AR1 C4A C4B C4BPA C5 C6 C7 C8A C8B C8G C9 CAMP CARD9 CASP1 CASP10 CASP2 CASP3 CASP8 CCL1 CCL11 CCL13 CCL15 CCL16 CCL17 CCL18 CCL19 CCL2 CCL20 CCL21 CCL22 CCL23 CCL24 CCL26 CCL3 CCL4 CCL5 CCL7 CCL8 CCND3 CCR1 CCR10 CCR2 CCR3 CCR4 CCR5 CCR6 CCR7 CCR8 CCRL2 CD14 CD160 CD163 CD164 CD19 CD1A CD1B CD1C CD1D CD1E CD2 CD207 CD209 CD22 CD24 CD244 CD247 CD27 CD274 CD276 CD28 CD34 CD36 CD38 CD3D CD3E CD3G CD4 CD40 CD40LG CD44 CD46 CD47 CD48 CD5 CD53 CD55 CD58 CD59 CD6 CD68 CD69 CD7 CD70 CD74 CD79A CD79B CD80 CD81 CD82 CD83 CD86 CD8A CD8B CD9 CD96 CD99 CDC42 CDH5 CDKN1A CEACAM1 CEACAM3 CEACAM6 CEACAM8 CEBPB CFB CFD CFH CFI CFL1 CFP CHIT1 CHUK CIITA CISH CLEC4A CLEC4E CLEC5A CLEC6A CLEC7A CLU CMA1 CMKLR1 CR1 CR2 CRADD CREB1 CRP CSF1 CSF1R CSF2 CSF2RB CSF3 CSF3R CTLA4 CTNNB1 CTSC CTSG CTSS CUL9 CX3CL1 CX3CR1 CXCL1 CXCL10 CXCL11 CXCL12 CXCL13 CXCL2 CXCL3 CXCL5 CXCL6 CXCL8 CXCL9 CXCR1 CXCR2 CXCR3 CXCR4 CXCR6 CYBB CYSLTR1 CYSLTR2 DAXX DCX DDIT3 DDX50 DEFA1 DEFB1 DEFB103A DEFB4A DOCK9 DPP4 DUSP4 EBI3 EDNRB EGR1 EGR2 EIF2A EIF2AK2 ELK1 ELP1 ENTPD1 EOMES ERCC3 ETS1 EWSR1 F13A1 FADD FAS FASLG FCAR FCER1A FCER1G FCGR1A FCGR2A FCGR2B FCGRT FEZ1 FKBP5 FLT1 FLT3LG FN1 FOS FOXJ1 FOXP3 FPR2 FUT5 FXYD2 FYN G6PD GATA3 GBP1 GFI1 GNAQ GNAS GNB1 GNGT1 GNLY GP1BB GPI GPR183 GRB2 GTF3C1 GUSB GZMA GZMB GZMH GZMK GZMM HAMP HAVCR2 HDAC3 HDAC4 HFE HIF1A HLA-A HLA-B HLA-C HLA-DMA HLA-DMB HLA-DOB HLA-DPA1 HLA-DPB1 HLA-DQA1 HLA-DQB1 HLA-DRA HLA-DRB1 HMGB1 HMGB2 HMGN1 HPRT1 HRAS HSD11B1 HSH2D HSPB1 HSPB2 ICAM1 ICAM2 ICAM3 ICAM4 ICAM5 ICOS ICOSLG IDO1 IDO2 IFI16 IFI35 IFI44 IFIH1 IFIT1 IFIT2 IFIT3 IFITM1 IFNA2 IFNA4 IFNAR1 IFNAR2 IFNB1 IFNG IFNGR1 IFNGR2 IFNL1 IFNL2 IFNL3 IGF2R IKBKB IKBKE IKBKG IKZF1 IKZF2 IKZF3 IL10 IL10RA IL10RB IL11 IL11RA IL12A IL12B IL12RB1 IL12RB2 IL13 IL13RA1 IL15 IL16 IL17A IL17B IL17F IL17RA IL18 IL18R1 IL18RAP IL19 IL1A IL1B IL1R1 IL1R2 IL1RAP IL1RN IL2 IL20 IL21 IL21R IL22 IL22RA2 IL23A IL23R IL26 IL27 IL2RA IL2RB IL2RG IL3 IL33 IL33R IL36R IL4 IL4R IL5 IL5RA IL6 IL6R IL6ST IL7 IL7R IL9 ILF3 IRAK1 IRAK2 IRAK3 IRAK4 IRF1 IRF3 IRF4 IRF5 IRF7 IRF8 IRGC IRGM ISG20 ITGA2B ITGA4 ITGA5 ITGA6 ITGAE ITGAL ITGAM ITGAX ITGB1 ITGB2 ITLN1 ITLN2 JAK1 JAK2 JAK3 JUN KCNJ2 KEAP1 KIR2DL4 KIR3DL1 KIR3DL2 KIR3DL3 KIR3DS1 KIT KLRB1 KLRC1 KLRC2 KLRC3 KLRD1 KLRF1 KLRF2 KLRG1 KLRG2 KLRK1 KNG1 LAG3 LAIR1 LAIR2 LAMP3 LCK LCP2 LEF1 LGALS3 LIF LILRA1 LILRA2 LILRA3 LILRA4 LILRA5 LILRA6 LILRB1 LILRB2 LILRB3 LILRB4 LILRB5 LIMK1 LITAF LTA LTB LTB4R LTB4R2 LTBR LTF LTK LY96 MAF MAFF MAFG MAFK MALT1 MAP2K1 MAP2K4 MAP2K6 MAP3K1 MAP3K5 MAP3K7 MAP3K9 MAP4K1 MAP4K2 MAP4K4 MAPK1 MAPK11 MAPK14 MAPK3 MAPK8 MAPKAPK2 MAPKAPK5 MARCO MASP1 MASP2 MAVS MAX MBL2 MBP MCL1 MEF2A MEF2C MEF2D MIF MKNK1 MLC1 MME MMP3 MMP9 MPPED1 MR1 MRC1 MS4A1 MS4A2 MSR1 MUC1 MX1 MX2 MYC MYD88 MYL2 NCAM1 NCF4 NCR1 NEFL NFATC1 NFATC2 NFATC3 NFATC4 NFE2L2 NFIL3 NFKB1 NFKB2 NFKBIA NFKBIZ NLRP3 NOD1 NOD2 NOS2 NOTCH1 NOTCH2 NOX1 NR3C1 NT5E NUP107 OAS1 OAS2 OAS3 OASL OAZ1 OXER1 PAX5 PDCD1 PDCD1LG2 PDCD2 PDGFA PDGFB PDGFRB PECAM1 PIGR PIK3C2G PLA2G2A PLA2G2E PLA2G4A PLA2G6 PLAAT4 PLAU PLAUR PLCB1 PMCH PML POLR1G POLR2A POU2F2 PPARG PPBP PPIA PPP1R12B PRDM1 PRF1 PRG2 PRKCA PRKCB PRKCD PSMB10 PSMB5 PSMB7 PSMB8 PSMB9 PSMC2 PSMD7 PTAFR PTGDR2 PTGER1 PTGER2 PTGER3 PTGER4 PTGFR PTGIR PTGS1 PTGS2 PTK2 PTPN2 PTPN22 PTPN6 PTPRC PYCARD RAC1 RAF1 RAG1 RAG2 RAPGEF2 RELA RELB REPS1 RHOA RIGI RIPK1 RIPK2 RNASEL ROCK2 RORC RPS6KA5 RRAD RTRAF RUNX1 S100A8 S100A9 S1PR1 SDHA SELE SELL SELPLG SERPING1 SH2D1A SHC1 SIGIRR SIGLEC1 SIRPA SKI SLAMF1 SLAMF6 SLAMF7 SLC2A1 SMAD2 SMAD3 SMAD5 SMAD7 SMPD3 SOCS1 SOCS3 SPP1 SRC STAT1 STAT2 STAT3 STAT4 STAT5A STAT5B STAT6 STING1 SYK SYT17 TAGAP TAL1 TAP1 TAP2 TAPBP TARP TBK1 TBP TBX21 TBXA2R TCF4 TCF7 TFRC TGFB1 TGFB2 TGFB3 TGFBI TGFBR1 TGFBR2 THBS1 THY1 TICAM1 TIGIT TIRAP TLR1 TLR2 TLR3 TLR4 TLR5 TLR6 TLR7 TLR8 TLR9 TNF TNFAIP3 TNFAIP6 TNFRSF11A TNFRSF13B TNFRSF13C TNFRSF14 TNFRSF17 TNFRSF18 TNFRSF1B TNFRSF4 TNFRSF8 TNFRSF9 TNFSF10 TNFSF11 TNFSF12 TNFSF13 TNFSF13B TNFSF14 TNFSF15 TNFSF18 TNFSF4 TNFSF8 TOLLIP TP53 TPSAB1 TRADD TRAF1 TRAF2 TRAF3 TRAF4 TRAF5 TRAF6 TREM2 TRIM39 TSLP TUBB TWIST2 TYK2 TYROBP UBB UBE2L3 USP9Y VCAM1 VSIR VTN XBP1 XCL1 XCR1 ZAP70 ZBTB16 ZEB1 ZNF205

Column: 41467_2025_66073_MOESM4_ESM.xlsx-Fig_4b-c-Fig_4b-c
Genes (101): ADA ATM BCL2L1 BCL6 BST2 C1QA C1QB C3AR1 CAMP CASP1 CCL8 CCR1 CD163 CD19 CD36 CD38 CD46 CD68 CD74 CD79A CD86 CDKN1A CEACAM1 CSF1R CSF3R CX3CR1 CXCL10 CXCR3 CXCR4 CYBB CYSLTR1 DEFA1 EIF2AK2 FCER1A FCER1G GBP1 GNLY GZMA GZMB GZMK HAVCR2 HLA-A HLA-DRB1 HSH2D ICAM3 IFI16 IFI35 IFI44 IFIH1 IFIT1 IFIT2 IFIT3 IFITM1 IL15 IL1R2 IL1RN IL7R IRF7 ISG20 KIR2DL4 KLRB1 LAG3 LAMP3 LGALS3 LILRB1 LY96 MARCO MBP MEF2D MME MMP9 MX1 MX2 MYD88 NLRP3 NOD2 OAS1 OAS2 OAS3 OASL PML PRF1 PTPRC RIGI RPS6KA5 SERPING1 SOCS1 SRC STAT1 STAT2 STAT5B TAP1 TAP2 TICAM1 TLR7 TNFAIP6 TNFRSF13B TNFRSF17 TNFSF10 TNFSF13B XBP1

Column: 41467_2025_66073_MOESM4_ESM.xlsx-Fig_4c_YF-ZIK_YF17D-Unnamed_2; 41467_2025_66073_MOESM4_ESM.xlsx-Fig_4c_YF-ZIK_YF17D-Unnamed_11
Genes (258): ADA AKT3 APP ATG10 ATM B2M BCL10 BCL2L1 BCL2L11 BCL6 BID BIRC2 BST2 BTLA C1QA C1QB C2 C3AR1 CAMP CASP1 CASP8 CCL1 CCL4 CCL5 CCL8 CCND3 CCR1 CCR2 CCR5 CCR6 CD163 CD19 CD2 CD244 CD28 CD36 CD38 CD40 CD46 CD47 CD48 CD55 CD58 CD59 CD68 CD74 CD79A CD86 CD9 CD96 CD99 CDC42 CDKN1A CEACAM1 CEBPB CFL1 CFP CHUK CLEC4E CLEC7A CLU CMA1 CSF1R CSF3R CTLA4 CTSC CUL9 CX3CR1 CXCL10 CXCL8 CXCR1 CXCR2 CXCR3 CXCR4 CYBB CYSLTR1 DEFA1 EIF2A EIF2AK2 ELP1 EWSR1 FADD FCER1A FCER1G FN1 FOS FYN GATA3 GBP1 GNAQ GNAS GNLY GP1BB GZMA GZMB GZMK HAVCR2 HIF1A HLA-A HLA-DQA1 HLA-DRA HLA-DRB1 HMGN1 HSH2D ICAM2 ICAM3 ICAM4 ICOS ICOSLG IFI16 IFI35 IFI44 IFIH1 IFIT1 IFIT2 IFIT3 IFITM1 IFNA2 IFNAR1 IFNAR2 IFNG IFNGR2 IFNL1 IKZF2 IKZF3 IL10RB IL15 IL16 IL18R1 IL1A IL1R1 IL1R2 IL1RN IL21R IL2RA IL2RB IL7 IL7R IRF5 IRF7 ISG20 ITGB1 ITGB2 ITLN1 JAK1 JAK2 JUN KCNJ2 KIR2DL4 KLRB1 KLRD1 KLRF1 KLRK1 LAG3 LAIR1 LAMP3 LCP2 LGALS3 LILRB1 LILRB3 LITAF LTB LY96 MAF MAFG MAP2K4 MAP3K5 MAPK1 MAPK14 MAPK3 MAPK8 MAPKAPK5 MARCO MAX MBP MEF2D MME MMP9 MX1 MX2 MYD88 NFATC1 NFATC3 NFKBIA NLRP3 NOD2 NR3C1 OAS1 OAS2 OAS3 OASL PDCD2 PML PPP1R12B PRDM1 PRF1 PRKCA PSMB7 PTGS1 PTGS2 PTK2 PTPN2 PTPN22 PTPRC PYCARD REPS1 RIGI RPS6KA5 RUNX1 S100A8 S100A9 S1PR1 SERPING1 SIGLEC1 SLAMF1 SLC2A1 SMAD2 SMAD7 SOCS1 SOCS3 SRC STAT1 STAT2 STAT5B STAT6 STING1 TAL1 TAP1 TAP2 TAPBP TFRC TGFBR1 TGFBR2 TICAM1 TIGIT TIRAP TLR4 TLR6 TLR7 TLR9 TNFAIP6 TNFRSF13B TNFRSF14 TNFRSF17 TNFSF10 TNFSF13B TNFSF14 TNFSF15 TNFSF4 TNFSF8 TRAF1 TRAF6 TYK2 TYROBP VSIR XBP1 XCR1 ZEB1

Column: 41467_2025_66073_MOESM4_ESM.xlsx-Fig_4c_YF-ZIK_YF17D-Unnamed_6
Genes (107): APP C2 CASP1 CCL1 CD163 CD38 CD68 CD74 CFL1 CFP CLEC7A CSF1R CSF3R CTSC CX3CR1 CXCL10 CXCR3 CXCR4 CYBB CYSLTR1 DEFA1 EIF2AK2 ELP1 FCER1A FCER1G FN1 GBP1 GNLY GZMA GZMB GZMK HAVCR2 HIF1A HLA-A HLA-DQA1 HLA-DRA HLA-DRB1 HSH2D ICAM3 IFI16 IFI35 IFI44 IFIH1 IFIT1 IFIT2 IFIT3 IFITM1 IL15 IL1R2 IL1RN IL7R IRF5 IRF7 ISG20 ITGB1 ITGB2 JAK1 JAK2 KIR2DL4 KLRB1 LAG3 LAMP3 LGALS3 LILRB1 LY96 MARCO MBP MEF2D MME MMP9 MX1 MX2 MYD88 NFKBIA NLRP3 NOD2 OAS1 OAS2 OAS3 OASL PML PRF1 PTPRC RIGI RPS6KA5 SERPING1 SIGLEC1 SOCS1 SRC STAT1 STAT2 STAT5B STAT6 STING1 TAP1 TAP2 TAPBP TICAM1 TLR7 TNFAIP6 TNFRSF13B TNFRSF17 TNFSF10 TNFSF13B TNFSF15 XBP1 XCR1

Column: 41467_2025_66073_MOESM4_ESM.xlsx-Fig_7a-e-Fig_7b
Genes (20): AKT3 BLK C5 CCL7 CD1E CD40 EDNRB FASLG GPR183 GZMM HLA-DOB ITGAE PAX5 PTGS1 TCF4 TNFRSF13C TNFRSF17 TNFSF13B TRAF1 USP9Y

Column: 41467_2025_66073_MOESM4_ESM.xlsx-Supp_Fig_7-Supp_Fig_7a
Genes (19): ABCB1 C8B CCL5 CCR4 CD207 CDKN1A CXCR3 DUSP4 GNAS GP1BB HLA-DPB1 IRF4 IRF8 ITGA2B LAIR1 PTGS1 SRC THBS1 USP9Y

Column: 41467_2025_66073_MOESM4_ESM.xlsx-Supp_Fig_7-Supp_Fig_7b
Genes (17): C8B CCL5 CD207 CEACAM1 CXCR3 DUSP4 EGR2 FAS GNAS IFI44 ITGAX MX1 PDCD1 PDGFRB THBS1 TLR3 USP9Y
